Paper: PMC5862617
Source: Rummagene, which extracts columns of genes from supplementary tables. Genes are given as human symbols even where the study used another organism, and not in the table's order.

Column: oncotarget-09-13807-s003.docx-0-RefGene_Name; oncotarget-09-13807-s002.docx-0-HGNC
Caption: The list of genes validated is reported in Supplementary Tables 1 and **2**
Genes (16): ACSF2, CAVIN3, CCND1, CNMD, CTSZ, CYP26C1, CYP2E1, DIRAS3, EN2, IRX2, KCNQ1, MEST, MSX1, RHCG, RTKN, TOX2
